Gene lists read by software from the paper's tables and supplementary files (Rummagene). Names were converted to human gene symbols, whatever the organism studied; row order is not kept.

Genes (42): ARHGAP31 YDJC FASLG LTF ZMIZ1 ICOS ITGA4 SOCS1 CCR4 PFKFB3 UBASH3A MMEL1 ATXN2 IRAK1 CCR2 CD28 TREH POU2AF1 ELMO1 TMEM187 PTPN2 PLEK DDX6 OLIG3 CCR1 PRM1 ICOSLG ETS1 CTLA4 TTC34 PRKCQ PRM2 CSK UBE2L3 GLB1 PUS10 HCFC1 STAT4 BACH2 CIITA ZFP36L1 IRF4
Column: ejhg2014244x1.docx-0-Candidate_Protein-coding_Genes
Caption: Click here for additional data file

Paper: PMC4795102
